Paper: PMC11465563 (part 5 of 6)
Gene lists read by software from the paper's tables and supplementary files (Rummagene). Names were converted to human gene symbols, whatever the organism studied; row order is not kept.

Column: 13059_2024_3407_MOESM1_ESM.xlsx-Table_S4a-Unnamed_4
Genes (285): ACTL6B, AKAP7, ALYREF, ANAPC15, APRT, ARG2, ATAD2, ATP5MC3, AURKA, AURKB, B3GAT2, BARX1, BASP1, BIRC5, BMP6, BMP7, BMX, BOLA2, BOP1, BUB1, CALCR, CALCRL, CARHSP1, CASK, CBX1, CCDC167, CCN3, CCNA2, CCNB1, CCNB2, CCT4, CCT5, CCT7, CCT8, CD24, CDC20, CDC45, CDCA5, CDCA8, CDHR2, CDKN3, CDT1, CENPH, CENPM, CENPN, CENPU, CENPV, CENPW, CES1, CHAF1A, CHD7, CHEK1, CHGA, CKS1B, CKS2, CNN2, CNOT7, CNTNAP2, COL11A1, CORO1A, COTL1, COX8A, CPLX1, CRLF1, CTSV, CYC1, CYRIB, DBF4, DCTPP1, DEK, DHFR, DKC1, DLGAP5, DNMT1, DSCC1, DTYMK, DUT, EBPL, EIF3E, EIF3F, EIF4EBP1, ELOC, ELOVL5, ENY2, ERH, EXOSC8, FBL, FEV, FOXC2, GAMT, GAP43, GGH, GINS2, GNG4, GPRIN1, GSX1, GTF3A, H1-10, H2AX, HAUS1, HBQ1, HDAC2, HMGA1, HMGB1, HMGB2, HMGB3, HNRNPD, HPRT1, HSP90AA1, HSP90AB1, HSPD1, IMPDH2, INSM1, JADE3, JPT1, KCNQ2, KDM1A, KIF2C, KNSTRN, KPNA2, LBR, LDHA, LEPROTL1, LMNB1, LMNB2, LRRK2, LSM4, LY6E, MAD2L1, MCM2, MCM3, MCM4, MCM6, MCM7, MELK, MIMS2, MIS18A, MLLT11, MPPED2, MRPL11, MRPL12, MRPL14, MRPL3, MRPL39, MRPL47, MSH6, MTSS1, MYBL2, MYC, MZT1, NCAPD2, NCAPH, NKX2-2, NME1, NMNAT2, NONO, NOP56, NOP58, NOVA1, NPM1, NRGN, NT5DC2, NUP88, NUP93, ODC1, ORC6, P2RX5, PABPC1, PAFAH1B3, PAICS, PBK, PCLAF, PCNA, PCSK2, PEG10, PFDN4, PFN1, PGP, PIMREG, PIN1, PIR, PITX1, PKIA, PLA2G4A, PLAT, PLK1, POLE2, POLR2E, PPA1, PPP1R14B, PREP, PSMA3, PSMB3, PSMG1, PTTG1, RAB3C, RAC3, RACGAP1, RANBP1, RCC1, RECQL4, RFC3, RNASEH2C, RNF44, ROR2, RPL10A, RPL18A, RPL27, RPL27A, RPS18, RPS20, RPS9, RRM1, RRM2, RUVBL1, SALL3, SAMD5, SAP30, SDHD, SEPTIN6, SEPTIN9, SIVA1, SIX1, SKA2, SKA3, SLC29A1, SMS, SNCB, SNRPB, SNRPC, SNRPE, SNX10, SOX11, SPC25, SQLE, SRM, SRSF7, STMN1, STMN2, TACC3, TCF4, TEAD4, TFDP1, THOC6, TK1, TMEFF2, TMEM14B, TMPO, TMSB15A, TONSL, TOP2A, TOX3, TP53I11, TPM4, TPX2, TRIP13, TSPAN17, TUBA1C, TUBB, TUBB3, TUBG1, TUNAR, TXN, TXNDC5, TYMS, UBA2, UBE2C, UBE2I, UBE2S, UBE2T, UCHL3, UHRF1, UQCC2, UTP18, VARS1, VGF, VRK1, WSCD1, XRCC5, XRCC6, YBX1, ZDHHC2, ZNF385D, ZNRD2, ZWINT

Column: 13059_2024_3407_MOESM1_ESM.xlsx-Table_S4a-Unnamed_5
Genes (276): ABAT, ACTB, ADD3, AEBP1, AHNAK, ANGPTL2, APC2, APCDD1, APOD, APOE, AQP1, AQP4, ASIC1, ATCAY, ATP5ME, ATP5MF, ATP5MK, ATP6V0A4, ATP6V0E2, ATP9A, ATRNL1, BAALC, BCAN, BCAS1, BIN1, BMPER, BPNT2, BRINP1, C1QL1, C1orf122, CA10, CA8, CACNG4, CADM2, CAMSAP2, CBR1, CCDC136, CD44, CD81, CD99, CENPV, CHADL, CHST15, CLU, CNP, CNTN1, CNTN3, COL18A1, COL9A1, COX6A1, CPE, CPNE1, CPS1, CRB2, CRYAB, CTHRC1, CTTNBP2, CUEDC2, CXADR, DDX3Y, DGCR2, DKK3, DLGAP1, DLL3, DNER, DNM3, DPP6, DPYSL2, DPYSL3, DSCAM, DYNLL1, DYNLRB1, EEF1A2, EIF1AY, ELFN2, ELMO1, ELOB, ENPP6, EPHB1, ERBB4, FAM13C, FBXO2, FLNC, FRMD4A, FRMD5, FTH1, FXYD6, FYB1, FYN, GABARAP, GABRB3, GADD45G, GALNT13, GALNT15, GAP43, GATD3, GFAP, GNAI1, GNG13, GP1BB, GPM6A, GPR17, GRIA2, GRIA3, GRIA4, GSN, GSTK1, GTF2I, H3-3B, HIP1R, HIPK2, HMX1, HOXD8, ID1, ID3, INA, INAFM1, INAVA, IRX1, KAZN, KDM5D, KIF21B, KRABD1, LBH, LGI3, LMTK1, LRIG1, LRRTM1, LSAMP, MAP1B, MAP1LC3A, MBP, MEGF11, METRN, MIF, MMP16, MPZL1, MT1F, MT1M, MT3, MTCL2, MTSS1, MYO5A, MYO7B, NAA38, NCAM1, NCAM2, NDRG3, NDUFA3, NDUFB2, NEFL, NENF, NFASC, NICOL1, NINJ2, NKAIN4, NRCAM, NSG2, NTN1, NTRK2, NUDT4, OLIG1, OPCML, OSR1, PACC1, PCDH15, PCP4, PCSK1N, PDGFRA, PEA15, PEBP1, PFN2, PHLDA1, PHLDB1, PHYHIPL, PIP4K2A, PKP4, PLAAT1, PLCG2, PLEKHB1, PLP1, PLPPR1, PLTP, PODN, POLR2J, PPP1R16B, PRDX1, PRKAR1B, PRKCZ, PROM1, PSAP, PTGDS, PTPRN2, RAB31, RAP2A, RBPJ, RCAN1, REEP3, REPS2, RGCC, RHOB, RIMS3, RND2, RNF19A, ROM1, ROMO1, RPS24, RPS4Y1, RPSA, RTKN, S100A10, S100B, SCAND1, SCD5, SCRG1, SDC4, SELENOM, SELENOW, SEMA4D, SEMA5A, SEMA5B, SEPTIN3, SERP2, SFRP1, SGCD, SH3RF3, SHD, SIGIRR, SIRT2, SLC16A9, SLC44A1, SLIT1, SMOC1, SNORC, SNX22, SORBS1, SORCS3, SOX10, SOX8, SPARCL1, SPOCK1, SPTAN1, SRSF6, STOX1, STRADB, SULF2, SYNM, TJP2, TM9SF3, TMEM108, TMEM119, TMEM130, TMEM132B, TMEM258, TMTC4, TNFRSF21, TNK2, TNR, TNS3, TOX, TSC22D1, TSC22D4, TTC3, TUB, TUBA1A, TUBB4A, TUSC3, UBB, USP54, USP9Y, VAMP2, VCAN, VIM, VIPR2, ZNF469, ZNF488

Column: 13059_2024_3407_MOESM1_ESM.xlsx-Table_S4a-Unnamed_6
Genes (96): ACSF2, ADAM23, AOPEP, ARPC1B, B3GNT5, BEX5, C1QL1, CCDC39, CD59, CDH19, CLDN11, COL11A1, COL11A2, COL15A1, COL18A1, COL9A3, CPAP, CPM, CRIP2, CRISPLD1, CTSC, CYTL1, DEK, EEF1D, ENPP2, EPB41L3, ERBB3, F5, FARP1, FDFT1, FRZB, FXYD5, GAS7, GNG2, GPC3, GPC4, GPR155, GPR37, HSPA12A, ID1, ID3, IMPA2, ITPRID2, L1CAM, LAPTM5, LGI2, LIMD1, LUM, MBNL3, MCM3, MIA, MIMS2, MMP2, MOXD1, MYC, NID2, NR4A1, NREP, OAF, OPN3, PCNA, PDIA4, PDLIM1, PDPN, PDZRN3, PEG10, PGF, PHLDB1, PKDCC, PLAT, PMP22, PPFIBP1, PRELP, PRSS23, PTPRJ, RHOJ, RNF44, S100A4, SAT1, SCIN, SEMA3D, SEMA3E, SH3D19, SIM2, SLAIN1, SPTLC2, TACC3, TOX, TSPAN17, UGT2B7, VSTM2A, WIPF1, WNT5A, WWP2, WWTR1, ZNF385B

Column: 13059_2024_3407_MOESM1_ESM.xlsx-Table_S4a-Unnamed_7
Genes (45): ACOT13, AFMID, ARGLU1, ARPC4, ATP1B1, ATP6V1C2, C1orf56, CDC42SE1, CDKAL1, CHRAC1, CTBP1, CTNNB1, DNAH11, EIF5A, ETV5, FANCD2, FOXD2, FOXN2, GATC, GGCX, HNRNPH1, HNRNPL, IQCK, IQGAP3, JSRP1, LIG3, LRRC75A, MAP3K12, MMACHC, NAP1L4, NSUN7, NUSAP1, PDGFA, PHKG1, PPFIBP1, PSPH, SLC16A1, SUMF2, SYNC, TP53, TPP2, TRA2A, TRAPPC6B, WDR43, ZC3H4

Column: 13059_2024_3407_MOESM1_ESM.xlsx-Table_S4a-Unnamed_8
Genes (394): ABCC9, ACADM, ACO2, ACOX2, ACSBG1, ACSL6, ACSS1, ACYP2, ADAMTS9, ADD1, ADGRA3, ADI1, AGFG2, AGT, AHCYL1, AHCYL2, AIFM3, ALDH1A1, ALDH2, ALDH4A1, ALDH6A1, ALDH7A1, ALDOC, AMER2, ANGPTL4, ANK2, ANKIB1, ANKS1A, ANOS1, APC2, APLN, APLNR, APOC1, APOE, AQP1, AQP4, ARHGEF10L, ARHGEF4, ARHGEF6, ARLN, ARSF, ASPH, ATP13A4, ATP1A2, ATP1B2, ATP5MC3, AZIN1, B3GAT2, BAALC, BDH2, BMP2K, BRINP2, BTBD1, C14orf132, C16orf89, C18orf32, C1QTNF1, C2orf72, C3, CA2, CALM2, CALU, CAMK2G, CAMK2N1, CAMTA1, CBR1, CCDC163, CCL2, CCZ1, CD38, CD44, CD59, CD81, CD9, CDC42EP4, CDK2AP1, CERS1, CHCHD10, CHI3L1, CHI3L2, CHIC2, CHL1, CHPT1, CHST1, CLIC4, CNN3, CNTN1, COL14A1, COX6A1, CPE, CPNE6, CRABP1, CRISPLD1, CRYAB, CSF1, CSRP2, CTNNA2, CTNND2, CTSH, CTSL, CYP4F3, CYP51A1, CYSTM1, DAAM2, DAPK1, DCLK1, DCLK2, DCUN1D4, DDIT4L, DDR1, DGLUCY, DKK3, DLD, DLL3, DNER, DOCK7, DPYSL3, DST, DTNA, ECM2, EDNRB, EEPD1, EFEMP1, EFHD1, EGLN3, ELOVL2, ENHO, ENTREP1, ERBIN, ETFA, ETFRF1, ETNPPL, EZR, F3, FADS2, FAM107A, FAM167A, FAT1, FERMT2, FEZ1, FGF1, FMN2, FMNL2, FN1, FXYD1, GADD45B, GALNT15, GAS2L1, GASK1B, GATM, GBP3, GCSH, GFAP, GJA1, GJB6, GLUL, GOLIM4, GPD1, GPI, GPM6B, GPRC5B, GPT2, GRAMD2B, GRIN2C, GSN, GSTM3, HADHB, HEPACAM, HEPH, HIF1A, HIGD1A, HMGCS1, HMOX1, HOGA1, HSDL2, HSPA9, HSPB6, HSPB8, ICAM1, ID2, ID3, ID4, IDH2, IFITM3, IGFBP5, IGFBP7, IGFN1, IGSF1, IGSF3, IL17D, IQCK, IRAG1, ITM2B, ITM2C, ITPKB, JAK1, JPH2, KCNJ10, KCNN3, KIAA0040, KIAA0930, KNDC1, KRT10, LAMP1, LAPTM4A, LCAT, LDLR, LGI4, LHFPL6, LIMCH1, LMO3, LRIG1, LTF, LUZP2, MAOB, MAPK4, MAT2A, MCC, MGP, MGST1, MGST3, MLC1, MMD2, MORF4L1, MPC1, MRO, MSMO1, MT1E, MT1F, MT1G, MT1H, MT1M, MT1X, MYBPC1, MYLK, NACC2, NAV2, NCAN, NDP, NDRG2, NDRG4, NDUFA7, NDUFB4, NDUFB5, NFASC, NKAIN4, NLRP1, NPC2, NPDC1, NRCAM, NTM, NTRK2, NTSR2, NUDT4, NUPR1, OGFRL1, PAQR6, PAQR8, PBXIP1, PC, PDGFRA, PDZK1IP1, PFKFB2, PFKM, PITPNC1, PLCD3, PLEC, PLPP3, PLSCR4, PLXND1, PMP2, PON2, PPFIA1, PPP1R1A, PPP1R1B, PPP2CB, PRCP, PRNP, PRPS1, PSAT1, PSD2, PSENEN, PTGDS, PYGM, RAB6B, RALGDS, RASL10A, RASL12, RASSF4, RCBTB2, RGCC, RGMA, RGN, RHBDL3, RHEB, RHOB, RIDA, RPE65, RRAD, S100A6, S1PR1, SARAF, SASH1, SAT1, SBDS, SC5D, SCD5, SDC2, SDC3, SDC4, SEC14L2, SELENOP, SEMA4B, SEPTIN2, SERINC1, SERPINA3, SERPINE2, SERPINF1, SFXN5, SGCB, SH3BGR, SIDT1, SIRPA, SKAP2, SLC14A1, SLC1A2, SLC1A3, SLC20A2, SLC24A4, SLC25A33, SLC25A48, SLC2A5, SLC38A3, SLC3A2, SLC40A1, SLC48A1, SLC6A1, SLC7A10, SLC7A11, SLC7A8, SMOX, SNN, SNORC, SNTA1, SNX3, SOD2, SORL1, SOX9, SPARCL1, SPATA18, SPIRE1, SPOCK1, SPON1, SPTBN1, SPX, SREBF1, SRP9, SRPX, STOM, STUM, TAX1BP3, TIMP3, TJP1, TJP2, TLR4, TMBIM6, TMEM14C, TMEM205, TMEM248, TMEM47, TMPRSS3, TMT1A, TNC, TNFRSF1A, TNK2, TNR, TPD52L1, TRIL, TRIM47, TSC22D1, TSC22D4, TSPAN3, TTYH1, TTYH2, UBE2H, UPK3BL1, USP46, WASF3, WDR88, WDR91, WLS, ZFAND5, ZFYVE21, ZNF385A

Column: 13059_2024_3407_MOESM1_ESM.xlsx-Table_S4a-Unnamed_9
Genes (235): A2M, ABCA1, ACSS3, ACTG1, ACTN2, ADAM19, ADGRB2, ADGRG1, ADGRV1, ADORA1, AHR, ALDH1L1, APLP2, APOE, APOL1, APOL4, AQP4, ASPNAT, ATP1A2, ATP1B2, ATP5MF, B2M, BBS2, BCHE, BHLHE40, BOC, BRINP2, BST2, C1S, CACHD1, CAMK2B, CAMK2N1, CANX, CARD16, CCDC80, CD151, CD63, CD74, CHCHD10, CHI3L1, CHN1, CHODL, CHPF, CHRDL1, CIITA, CITED1, CKB, CLIP2, CLSTN1, CLU, COL16A1, COL1A2, COLGALT2, CORO2B, COX4I1, CPNE2, CPNE4, CPNE5, CSPG5, CST3, CYRIA, CYSTM1, DBI, DDR1, DDX5, DKK3, DOC2A, DPP4, EDNRB, EFCC1, EGFLAM, EGFR, EGR1, EPHA4, FAM107A, FAM181B, FGF1, FGFR1, FTH1, GABARAPL2, GABBR1, GABBR2, GAD1, GALNS, GAPDH, GLUL, GRIK1, H3-3B, HHATL, HOXB2, HSBP1, HSPB1, IFI27, IFI35, IFI44, IFI44L, IFI6, IFIT1, IFIT2, IFITM2, IFITM3, IGFBP2, IL17RB, IRF9, IRX2, ISG15, ITGA7, ITGAV, ITM2B, ITPKB, JAM2, KCNF1, KCNIP1, KCNJ16, KCNJ5, KLHDC8A, LAMB2, LAMP5, LANCL2, LAP3, LCNL1, LGALS2, LGALS3, LGALS3BP, LPL, MAP7D2, MDK, MEST, MGP, MLC1, MRC2, MRPS6, MT2A, MT3, MTTP, MYBPH, NADK2, NDFIP1, NDRG4, NDUFA1, NLRC5, NME3, NQO1, NR1D1, NREP, NRG1, OAS1, OAS2, OAS3, OLFML1, PAM, PARP14, PARP9, PCDH9, PDE4DIP, PDLIM5, PI4KA, PIPOX, PLA2G5, PLAAT3, PLAAT4, PLD5, PLSCR1, PLTP, PON2, PRCP, PSAP, PTGDS, PTK2B, PTN, PTPRT, RAB31, RAB34, RAPGEF4, RGS20, RGS6, RPH3A, RSAD2, RUFY3, S100B, SCG3, SCN4B, SEC14L1, SEC61G, SELENOP, SEZ6, SKP1, SLC15A2, SLC1A2, SLC1A3, SLC25A18, SLC25A4, SLC4A4, SLC6A1, SLIT1, SNN, SNRNP70, SOCS2, SOD3, SPARC, SPARCL1, SPRY1, SPRY2, SQSTM1, SRI, SSBP2, ST6GALNAC5, STAT1, SUB1, SULT1A1, TIMP1, TIMP2, TMEM176A, TMEM176B, TMSB4X, TMT1B, TNC, TPP1, TRIB2, TTC9B, TUBB2A, TXNIP, UBA7, UBB, UBE2L6, VEGFB, VGLL4, VIM, VOPP1, WIPF3, WSB1, XAF1, ZFYVE21, ZIC1, ZNF83

Column: 13059_2024_3407_MOESM1_ESM.xlsx-Table_S4a-Unnamed_10
Genes (323): ABCA8, ABLIM1, ACADVL, ACSL6, ACTB, ADGRE5, ADGRG1, AEBP1, AFAP1L1, AHDC1, AKAP19, AKT2, ALDH7A1, ALDOC, ANKRD10, ANOS1, ANTXR1, ANXA5, APBB3, APOE, APP, ARAP3, ARHGAP33, ARHGEF40, ASIC4, ATP1A2, ATP1B2, BAZ2B, BCAN, BLVRB, BMAL1, BRINP3, BTBD17, BTBD3, BTG2, C1QL1, CACNA1A, CAPNS1, CBR1, CCDC136, CCND2, CD44, CD63, CD81, CD82, CD9, CDC34, CDH13, CDK5RAP3, CDKN2C, CEBPD, CEP192, CFH, CIRBP, CKB, CLIC4, CLIP2, CLIP3, CLSTN1, CLU, CNGA3, CNN3, COL5A1, COL5A2, COL5A3, COL6A1, COL6A2, COX6B1, COX7C, CRYAB, CSPG5, CST3, CTNND2, CYP27A1, DACT3, DBI, DDAH2, DIO2, DIRAS2, DLL3, DMAP1, DNAJC15, DPP6, DPYSL3, DTNA, DUSP10, DYNC1H1, DYNC1LI2, ECE1, ECH1, EFS, EHD2, EMILIN3, EMP3, EPHA3, ERFE, ETV1, F3, FABP3, FAM181B, FAXDC2, FBLN1, FCGRT, FGFR3, FHL1, FHL3, FN1, FTL, FXYD1, GABBR1, GALR1, GAS7, GDF15, GDI1, GFAP, GFPT2, GNG5, GOLGA7B, GPI, GPR37L1, GPRC5C, GRAMD2B, HEPACAM, HES6, HOPX, HS3ST1, HSPA2, HSPB6, HTRA1, ID1, IFITM10, IGSF21, IL17D, IL33, INKA2, IQCN, IQGAP2, ITGA7, JAG1, JUN, JUND, KANK2, KCNH8, KIF1B, KMT2B, KRT5, LAMB2, LAMP2, LFNG, LGALS1, LGALS3, LGI4, LIN37, LMNA, LMO2, LOX, LRIG1, LRP1, LTBP4, LYST, LZTS3, MAN2A1, MAP1B, MAP3K7CL, MAP4, MAPT, MATN2, MCC, MEOX2, MEST, MFGE8, MMP28, MOV10, MPDZ, MPPE1, MSTN, MT2A, MT3, MTCL2, MVP, MXI1, MYH7, MYL6, MYO15B, NAIP, NASP, NCAM1, NCAN, NCOR2, NDRG2, NELL2, NES, NEUROD1, NFIB, NME3, NOTCH2, NOVA1, NOVA2, NR2F1, NRP2, OLIG1, OSGEP, P2RX7, PALLD, PAQR6, PCDHB2, PCGF6, PEA15, PHF19, PHPT1, PIRT, PLAC9, PLAU, PLCE1, PLD3, PLEKHG2, PPP1R14A, PRMT8, PSAP, PSD2, PSENEN, PSIP1, PTN, PTPRZ1, RAB13, RAB3IP, RAB4B, RAMP1, RASA1, RASL10A, RASSF2, RBM5, RBP1, RFTN1, RGCC, RHOC, RHOU, RNF135, ROBO2, ROBO3, RPL17, S100A10, S100A11, S100A16, S100A6, SALL2, SCD5, SCG2, SDC3, SEPTIN8, SERPINA3, SEZ6L, SFRP4, SH3GLB1, SH3PXD2A, SIPA1L3, SLC22A17, SLC24A3, SLC43A3, SLC6A9, SNCAIP, SNRNP70, SOX21, SOX9, SPARC, SPARCL1, SPECC1, SPEG, SQSTM1, SRPX, SRRM2, STAC, STMN4, SUB1, SYT11, TBCB, TCEAL7, TCF4, TCF7L1, THAP8, THBS3, THBS4, THRA, TLE2, TLE5, TMEM147, TMEM205, TMEM255A, TMEM59L, TMSB4X, TNC, TNS1, TNXB, TRIM47, TRIM9, TRIP6, TRO, TSPAN7, TTC7B, TTLL3, TTLL7, TTYH1, TUBA1A, TUBA1B, TUBB2B, TUBB6, U2AF1L4, UBC, UPK3BL1, USF2, VIM, VWCE, WLS, WTIP, XAF1, YJU2B, ZEB1, ZFP36, ZFP36L1, ZNF146, ZNF181, ZNF302, ZYX

Column: 13059_2024_3407_MOESM1_ESM.xlsx-Table_S4a-Unnamed_11
Genes (182): ABCG1, ADAM23, ADSS1, AGFG1, AKIRIN2, ALG6, AMOTL2, ANKRD50, AOPEP, APLP1, APOD, ARL4A, ATCAY, AZGP1, BCAS1, BEX5, BMPER, BZW2, C11orf96, CARNS1, CCN3, CCR7, CD22, CDK18, CERCAM, CERS4, CIAO2A, CILK1, CLDN11, CMTM5, CMTM7, CNP, CPM, CRMP1, CTSC, CYFIP2, DIXDC1, DLX5, DUSP26, DYNLL1, E2F3, EEF1B2, EIF3F, EIF4A2, EMILIN2, EPHA3, ERBB3, F5, FAM110C, FASN, FERMT1, FRMD4B, FRZB, FYN, GAL3ST1, GIPC1, GLRA3, GNG2, GNG7, GPC3, GPD1, GPR155, GPR17, GRIK2, H2AC25, HAS2, HDAC2, HMGCR, ITPRID2, KANK1, KCNS3, KHDRBS3, KLK6, L1CAM, LIMS2, LMTK1, MAG, MARCKSL1, MBP, MDFI, MMP15, MOB3B, MOG, MPZL1, MYO5B, MYO9B, MYRF, NAPRT, NCKAP5, NPAS1, PCBP4, PDE3B, PDPN, PDZRN3, PELI1, PEX5L, PGRMC1, PLCB1, PLD1, PLLP, PLP1, PLPPR1, POLB, POLR1D, POSTN, PPFIBP1, PPP1R14A, PPP2R2A, PRICKLE1, PSEN1, PTPRJ, PTRHD1, QDPR, RAB33A, RASGEF1B, RHOB, RND2, RPL10A, RPL18A, RPL21, RPL23, RPL23A, RPL24, RPL26, RPL27, RPL27A, RPL31, RPL37, RPL38, RPL39, RPS18, RPS19, RPS20, RPS28, RPS29, RPS9, RTN4, RTRAF, S100A1, S100A4, SAT1, SCRG1, SEMA3E, SERINC2, SETD9, SGK1, SHROOM4, SLAIN1, SLC25A5, SLC35F1, SLC44A1, SLIRP, SNTB2, SNX1, SOX10, SOX11, SPIN4, SPNS2, SSH2, ST3GAL5, STRN, TACC3, TALDO1, TCF7L2, TF, TLE4, TMEFF2, TMEM151A, TMEM163, TPT1, TRAK2, TRIM16, TRUB2, TUBB3, TUBB4A, UBL3, UGT8, UST, VSTM2A, WASF1, ZEB2, ZNF536

Column: 13059_2024_3407_MOESM1_ESM.xlsx-Table_S4a-Unnamed_12
Genes (1026): AARS1, ABCE1, ABCF1, ACLY, ACOT7, ACP1, ACSF2, ACSL1, ACTL6A, ACTR2, ACYP1, ADAM23, ADISSP, ADRM1, ADSL, ADSS1, AEN, AFG3L2, AHCY, AIMP2, AK2, AKR1B1, AMD1, AMOTL2, AMPH, ANLN, ANP32A, ANP32B, ANP32E, AP2M1, AP2S1, AP3D1, APEH, APEX1, ARF6, ARHGAP11A, ARHGDIA, ARL2, ARL4A, ARL6IP1, ARMC6, ARPC3, ARPC5, ASF1A, ASF1B, ASPM, ASS1, ATAD3A, ATF4, ATG2B, ATIC, ATP11B, ATP1B3, ATP5IF1, ATP5PF, ATP5PO, ATXN10, AURKA, AURKB, BANF1, BCAT1, BCLAF1, BCOR, BEX1, BEX3, BEX5, BIRC5, BLMH, BOLA3, BOP1, BORA, BRIX1, BTBD6, BUB1, BUB1B, BUB3, BYSL, BZW2, C11orf24, C12orf75, C1QBP, C9orf40, CACYBP, CAD, CALM2, CAPZA1, CARHSP1, CBX1, CBX3, CBX5, CCDC124, CCDC138, CCDC167, CCDC50, CCDC86, CCNA2, CCNB1, CCNB2, CCND3, CCNE2, CCNF, CCT3, CCT4, CCT5, CCT6A, CCT7, CCT8, CD320, CDC20, CDC25A, CDC25B, CDC25C, CDC37, CDC45, CDC6, CDCA2, CDCA3, CDCA4, CDCA5, CDCA7, CDCA7L, CDCA8, CDK1, CDKN2C, CDKN3, CDT1, CDV3, CEBPG, CENPA, CENPE, CENPF, CENPH, CENPM, CENPN, CENPO, CENPU, CENPW, CENPX, CEP55, CERK, CFAP20, CFDP1, CGGBP1, CHAC2, CHAF1A, CHAF1B, CHCHD2, CHCHD3, CHEK1, CHEK2, CHTF18, CIAO2A, CKAP2, CKAP2L, CKAP5, CKMT1A, CKS1B, CKS2, CLDN11, CLN6, CLPP, CLPTM1L, CMSS1, CMTM7, CNBP, CNIH4, CNOT1, CNPY2, COA1, COL20A1, COLGALT1, COMMD1, COMMD4, COPS2, COX17, COX19, COX5A, COX7A2, CPAP, CPSF3, CSE1L, CSK, CSNK1G2, CSNK2B, CTCF, CUL4A, CYB5A, CYC1, CYCS, CYRIB, CYTH1, DAZAP1, DBF4, DBNDD2, DCP2, DCTPP1, DCXR, DDIAS, DDX10, DDX39A, DDX39B, DDX5, DDX56, DEK, DENR, DEPDC1, DEPDC1B, DGUOK, DHCR24, DHFR, DHX9, DIAPH3, DKC1, DLGAP5, DNAJA3, DNMT1, DRG1, DSN1, DTL, DTYMK, DUT, DVL2, DYNLL2, E2F1, E2F2, E2F4, ECT2, EEF1B2, EEF1D, EEF1E1, EEF2, EFTUD2, EIF1AX, EIF2AK1, EIF2S2, EIF3B, EIF3D, EIF3J, EIF4A1, EIF4E2, EIF4EBP1, EIF4G1, EIF4G2, EIF6, ELAC2, ELAVL1, ELP6, EMC4, EMC6, EMC8, EMC9, EME1, EMG1, EMILIN2, ENO1, ENTR1, ENTREP3, ENY2, EPB41, EPB41L2, ERH, ESPL1, EWSR1, EXOSC2, EXOSC4, EXOSC7, EXOSC8, EZH2, FADS1, FAM107B, FAM168B, FANCA, FANCD2, FANCI, FARP1, FARSB, FASN, FASTKD4, FAXC, FBL, FBXO17, FBXO5, FEN1, FGF12, FKBP3, FKBP5, FLNA, FLNB, FN3KRP, FOXM1, FUS, FXR1, G2E3, GABPB1, GADD45GIP1, GAR1, GART, GATAD2A, GGCT, GGH, GINS1, GINS2, GINS3, GLCE, GLO1, GLOD4, GLRX2, GLRX5, GMNN, GNB1, GNB4, GNG2, GNL3, GNPNAT1, GOLGA8B, GOT2, GPI, GPR155, GPRIN1, GRB10, GRK6, GRWD1, GTF3A, GTF3C6, GTSE1, GUCD1, H1-10, H2AX, H2AZ1, H2AZ2, H3-3B, HADH, HAUS1, HAUS5, HAUS8, HDAC2, HDDC2, HDGF, HINT1, HIRIP3, HJURP, HMGA1, HMGB1, HMGB2, HMGB3, HMGN1, HMGN2, HMGN3, HMMR, HNRNPA2B1, HNRNPA3, HNRNPAB, HNRNPC, HNRNPD, HNRNPDL, HNRNPH1, HNRNPK, HNRNPM, HNRNPR, HNRNPU, HNRNPUL1, HPRT1, HPS3, HSP90AA1, HSP90AB1, HSPA8, HSPD1, HSPE1, HTATSF1, HUWE1, IARS1, IDH2, IDH3B, IER3IP1, IFRD2, ILF2, ILF3, IMMT, IMP3, IMPA2, IMPDH1, IMPDH2, IPO5, IRAK1, ITGA4, ITGAE, ITGB1BP1, ITGB3BP, ITGB5, ITPRID2, JAZF1, JPT1, JPT2, KDELR2, KEAP1, KIF11, KIF14, KIF15, KIF18B, KIF20A, KIF22, KIF23, KIF2C, KIF4A, KNL1, KNSTRN, KNTC1, KPNA2, KPNB1, KXD1, LBR, LDHA, LDHB, LEO1, LIG3, LMNB1, LMNB2, LMTK1, LRRC14, LRRC59, LSM14A, LSM2, LSM3, LSM4, LSM5, LSM7, LSM8, LY6E, LYAR, MACROH2A1, MAD2L1, MAEA, MAGEF1, MAGOH, MAGOHB, MAN2A2, MAP2, MAP3K4, MAP4K5, MAPK1IP1L, MBD3, MBNL3, MCM10, MCM2, MCM3, MCM4, MCM5, MCM6, MCM7, MCM8, ME1, MEA1, MFF, MGME1, MICOS10, MIMS2, MIS18A, MIS18BP1, MKI67, MLLT11, MMP2, MMS22L, MND1, MORF4L2, MRFAP1, MRGBP, MRM2, MRPL12, MRPL14, MRPL22, MRPL27, MRPL3, MRPL30, MRPL32, MRPL37, MRPL47, MRPL51, MRPL52, MRPL57, MRPL58, MRPS17, MRPS18A, MRPS18B, MRPS18C, MRPS23, MRPS24, MRPS25, MRPS26, MRPS34, MRPS6, MRPS7, MRTO4, MSH2, MTA1, MTHFD1, MTHFD1L, MTHFD2, MTHFS, MTX2, MXD3, MYB, MYBL2, MYC, MYDGF, MYL12A, MYL12B, MYL6, MYRF, MZT1, MZT2A, MZT2B, NAA50, NAP1L4, NCAPD2, NCAPD3, NCAPG, NCAPG2, NCAPH, NCAPH2, NCKIPSD, NCLN, NDC1, NDC80, NDUFA12, NDUFA6, NDUFAB1, NDUFAF2, NDUFAF3, NDUFB10, NDUFB9, NDUFS6, NEDD8, NELFCD, NEU4, NGDN, NGRN, NHP2, NID2, NIPA2, NME1, NME2, NOB1, NOL11, NOL7, NOLC1, NOP10, NOP56, NPM1, NSD2, NT5C3B, NT5DC2, NTHL1, NUCKS1, NUCLEOLIN, NUDC, NUDCD2, NUDT1, NUDT21, NUDT5, NUF2, NUP188, NUP210, NUP35, NUP42, NUP50, NUP62, NUS1, NUSAP1, NXN, OAZ1, ODC1, OIP5, OLIG2, ORC1, ORC6, OXA1L, PA2G4, PACSIN2, PAICS, PAM16, PAPOLA, PARK7, PARP2, PBK, PCBP1, PCBP4, PCCB, PCK2, PCLAF, PCMT1, PCNA, PDAP1, PDCD5, PDHA1, PDIA4, PDIA6, PDPN, PDXP, PDZRN3, PEBP1, PEF1, PEG10, PFAS, PFDN2, PFDN4, PFN1, PGK1, PGP, PGRMC1, PHB1, PHB2, PHF14, PHGDH, PIEZO1, PIF1, PIM3, PIMREG, PIN1, PIN4, PITPNB, PKM, PKMYT1, PLK1, PLK4, PLOD3, PLPPR1, PMP22, PNN, PNP, POC1A, POLA1, POLA2, POLD1, POLD2, POLE, POLE4, POLG, POLQ, POLR2E, POLR2H, POLR2I, POLR3K, POMP, POP1, POU3F2, PPA1, PPAN, PPFIBP1, PPIA, PPIH, PPIL1, PPM1G, PPP1CA, PPP1CC, PPP1R14C, PPP2R5C, PPP2R5D, PRC1, PRDX3, PRDX4, PRDX6, PRELID1, PRKDC, PRMT1, PRMT5, PRPF8, PRRX1, PSAT1, PSIP1, PSMA1, PSMA2, PSMA3, PSMA4, PSMA6, PSMA7, PSMB1, PSMB2, PSMB5, PSMB6, PSMB7, PSMC1, PSMC2, PSMC3, PSMC4, PSMC5, PSMC6, PSMD1, PSMD14, PSMD2, PSMD3, PSMD6, PSMD8, PSME2, PSMG1, PSMG3, PSPC1, PSPH, PTBP1, PTGES3, PTMA, PTPN14, PTRH2, PTTG1, PUF60, PUM2, PUSL1, PYCR1, PYGL, RABEP1, RABL6, RAC1, RACGAP1, RAD21, RAD23A, RAD23B, RAD51, RAD51AP1, RAD51C, RAD54L, RAE1, RAI14, RALY, RAN, RANBP1, RANGAP1, RAVER1, RBBP7, RBM10, RBM3, RBM8A, RBMX, RBX1, RCC1, RCC2, RCN2, RECQL4, REEP4, REXO5, RFC2, RFC3, RFC4, RFC5, RHOA, RHOJ, RIF1, RLBP1, RMI2, RNASEH2B, RNASEH2C, RNF126, RNF44, RNF7, RNPS1, RPA1, RPA3, RPAIN, RPF2, RPIA, RPL11, RPL14, RPL22, RPL22L1, RPL36AL, RPL4, RPL5, RPL8, RPN2, RPP21, RPS17, RPS19BP1, RPS27A, RPS27L, RPS4X, RRM1, RRM2, RRP1, RRP1B, RRP7A, RSL1D1, RSL24D1, RTKN2, RTRAF, RUMY4, RUVBL1, SAC3D1, SAE1, SAMD5, SAP18, SAPCD2, SDC1, SEC11A, SEC11C, SEC13, SEC61A1, SELENOH, SELENOT, SEM1, SEPTIN10, SEPTIN7, SEPTIN9, SERBP1, SERF2, SET, SF1, SF3B1, SF3B2, SF3B3, SF3B6, SFPQ, SGO1, SGO2, SGTA, SHCBP1, SHMT1, SHMT2, SIVA1, SKA1, SKA2, SKA3, SKIC8, SLBP, SLC16A10, SLC19A1, SLC1A5, SLC20A1, SLC25A10, SLC25A11, SLC29A1, SLC35F1, SLC37A4, SLC44A1, SLC5A6, SLC7A1, SLC7A5, SLCO4A1, SLIRP, SMAP2, SMARCA4, SMARCC1, SMARCE1, SMC1A, SMC2, SMC4, SMIM7, SMPD4, SND1, SNRNP200, SNRPA1, SNRPB, SNRPB2, SNRPC, SNRPD1, SNRPD2, SNRPD3, SNRPE, SNRPF, SNRPG, SNRPN, SNU13, SNUPN, SNW1, SNX1, SNX22, SOD1, SORD, SOX10, SPAG5, SPC24, SPC25, SPCS1, SPIN4, SRM, SRP14, SRP19, SRP68, SRPK1, SRSF1, SRSF10, SRSF2, SRSF3, SRSF6, SRSF7, SRSF9, SSB, SSR3, SSRP1, ST13, STK11, STK24, STMN1, SUGP2, SUMO1, SUN1, SUN2, SUPT16H, SYNCRIP, SYNGR2, TACC3, TAF15, TARS1, TBC1D16, TBX1, TCF12, TCF19, TCF7L2, TCP1, TEDC1, TEDC2, TEX30, TFDP1, TGFA, TGFBR1, THEM6, THOC7, THOP1, THY1, TICRR, TIMCC, TIMELESS, TIMM10, TIMM13, TIMM17B, TIMM44, TK1, TLNRD1, TMA7, TMEM106C, TMEM163, TMEM167A, TMEM97, TMPO, TMSB15A, TNFSF13B, TNS3, TOMM34, TOMM40, TOMM5, TOMM6, TONSL, TOP1, TOP2A, TOP2B, TOPBP1, TPGS2, TPI1, TPM4, TPRKB, TPX2, TRA2B, TRIM27, TRIM28, TRIP13, TRIR, TRMT112, TRMU, TROAP, TSLIG1, TSLIG3B, TSN, TSPAN17, TTF2, TTK, TUBA1B, TUBA1C, TUBB, TUBB4B, TUBB6, TUBG1, TXN, TXNDC9, TXNL4A, TYMS, U2SURP, UBA2, UBE2C, UBE2E3, UBE2L3, UBE2S, UBE2T, UBL3, UBP1, UCHL1, UCHL3, UFD1, UGDH, UHRF1, UPF1, UQCC2, UQCR10, UQCRC1, UQCRH, URI1, URM1, USP1, USP39, UTP18, VARS1, VCP, VPS29, VRK1, WASF1, WBP11, WDHD1, WDR62, WDR83OS, WIPF1, WRNIP1, WSCD1, WWTR1, XBP1, XPO1, XRCC5, XRCC6, YARS1, YBX1, YEATS2, YWHAG, YWHAQ, ZBED4, ZMYND8, ZNF146, ZNF207, ZNF598, ZNF664, ZWILCH, ZWINT

Column: 13059_2024_3407_MOESM1_ESM.xlsx-Table_S4a-Unnamed_13
Genes (163): ACOT7, ADAM23, ADAP1, ALDH1A3, ANKS1B, APLP1, APOD, ARL2BP, ATP10B, AZGP1, BASP1, BCAS1, BEST1, BMPER, BZW2, C11orf24, C11orf96, CA14, CAPN3, CAV2, CCN3, CD22, CDHR2, CDK18, CDK6, CFAP20, CLDN11, CNDP1, CNP, COL11A2, COL20A1, COL8A2, CRABP1, CTBP2, CTSC, CTXND1, CYFIP2, DBNDD2, DCT, DTX4, DUSP15, DUSP6, EEIG1, EMILIN2, ENC1, ENPP2, ERBB3, ESRP1, FABP7, FAM107B, FARP2, FBXO7, FLI1, FOXD3, FSCN1, GAL3ST1, GIPC1, GJB1, GNG2, GNG7, GPC4, GPD1, GPR17, GPRIN1, H2AJ, HES1, HMCN1, IL10RA, IL1RAP, ITGA8, ITIH5, ITIH6, KCNS3, KLF5, KLK6, LAPTM5, LGI3, LIMS2, LMTK1, MAG, MAP3K11, MAP4K4, MBP, MCAM, MDFI, MIDN, MINDY3, MMP15, MMP17, MOG, MPZ, MPZL1, MYRF, NCKAP5, NEGR1, NEU4, NOS1, NPTX1, PCMT1, PDE8A, PDPN, PDXDC1, PHLDA2, PLAT, PLEKHH1, PLLP, PLP1, PLPPR1, PMP2, POLB, POU3F2, PPFIA2, PPP1R14A, PPP1R18, PPP2R2A, PRKAR1B, QDPR, RAB33A, RARA, RHOB, RLBP1, RNASE1, RNF175, RNF44, RPL4, RTN4, RXRG, S100A4, S100B, SEPTIN10, SERPINE2, SGK1, SLC25A5, SLC35F1, SLC35F2, SLC5A4, SLCO4A1, SMAP2, SNAI1, SNX1, SOX10, SOX11, SPRY4, ST6GAL1, STRN, SUCNR1, TAMALIN, TF, TFEB, TMCC3, TMEM163, TMEM229B, TNFAIP6, TNFSF13B, TPRN, TRNP1, TRUB2, TSPAN17, TUBB4A, VGF, XYLT1, ZMYND8, ZNF536

Column: 13059_2024_3407_MOESM1_ESM.xlsx-Table_S4a-Unnamed_14
Genes (316): ABRACL, ACIN1, ADM2, AFAP1L2, ALKBH7, ALYREF, ANP32A, ANP32B, AOPEP, APOD, ARFGEF3, ARL4A, ASS1, ATF4, ATF5, ATP5F1C, ATP5F1E, ATP5MC2, ATP5PD, ATRAID, BCL11A, BEX2, BEX4, BRK1, BTF3, BTG1, BZW2, C12orf57, C1QBP, CCDC50, CCNB1IP1, CCNI, CDC42EP1, CDH19, CEBPB, CHAC1, CIAO2A, CKS2, CLTA, CMTM5, CNIH1, COMMD6, COX8A, CRYGD, CSTB, DMKN, DUSP6, EBPL, EEF1A1, EEF1B2, EEF1D, EEF1G, EEF2, EIF1, EIF1B, EIF2A, EIF2S2, EIF3D, EIF3E, EIF3F, EIF3G, EIF3H, EIF3K, EIF3L, EIF3M, EIF4B, EIF4EBP1, EPB41, ERBB3, ERP29, ETV5, EYA1, FABP7, FAIM, FAU, FBL, FBXO7, FGF12, FOLH1, FXYD5, GAMT, GDAP1L1, GLRA3, GNG2, GPR27, GSX1, H2AC25, H2AX, H3-3A, HDDC2, HMGA1, HMGB1, HNRNPA1, HNRNPA1L3, HOXA5, HOXB7, HPRT1, HSP90AB1, HSPA1B, IARS1, IGBP1, IGFBP2, IMPDH2, ITPRID2, JDP2, KHDRBS3, KLRC2, KLRC3, LNX1, LRRC8D, LSM5, LTA4H, MARCKSL1, MBNL3, MRPL33, MRPL45, MRPL52, MRPL54, MRPS18A, MRPS24, MTHFD2, MYC, MYL12A, MZT2A, MZT2B, NACA, NAP1L1, NBEAL1, NDUFAF2, NEU4, NKX2-2, NME2, NONO, NOP10, NOP53, NPM1, NSA2, NUTF2, OLA1, OST4, OSTC, OSTF1, PABPC1, PAPSS1, PAWR, PCBP2, PCK2, PEX5L, PFDN4, PFDN5, PFN1, PHB2, PHGDH, PLS3, POLR1D, POPDC3, PPDPF, PPIA, PPIB, PPIL3, PRR3, PSAT1, PSMA7, PSMB3, PSMG2, PTMA, PTRHD1, PYCR1, RACK1, RAN, RARA, REV3L, RIPPLY2, RLBP1, RNF175, RNF44, RP9, RPL10, RPL10A, RPL12, RPL13, RPL13A, RPL14, RPL15, RPL17, RPL18, RPL18A, RPL19, RPL21, RPL22, RPL23, RPL23A, RPL24, RPL26, RPL27, RPL27A, RPL28, RPL29, RPL3, RPL30, RPL31, RPL32, RPL34, RPL35, RPL35A, RPL36, RPL36A, RPL36AL, RPL37, RPL37A, RPL38, RPL39, RPL4, RPL41, RPL5, RPL6, RPL7, RPL7A, RPL8, RPL9, RPLP0, RPLP1, RPLP2, RPN1, RPS10, RPS11, RPS12, RPS13, RPS14, RPS15, RPS15A, RPS16, RPS17, RPS18, RPS19, RPS2, RPS20, RPS21, RPS23, RPS24, RPS25, RPS26, RPS27, RPS27A, RPS28, RPS29, RPS3, RPS3A, RPS4X, RPS5, RPS6, RPS7, RPS8, RPS9, RPSA, RSL24D1, RTRAF, RWDD1, SAT1, SEC11A, SEC61B, SERF2, SERP1, SF3B6, SH3KBP1, SLC1A5, SLC25A5, SLC25A6, SLC44A1, SLC7A5, SLCO4A1, SLIRP, SMIM26, SNRNP40, SNRPC, SNRPD2, SNRPD3, SNRPE, SNRPF, SOX6, SPRY4, SRSF9, SUMO2, SUPT4H1, TACC3, TALDO1, TARS1, TCF12, TIMP4, TMEM14B, TMEM14C, TNFSF13B, TOMM7, TPD52L1, TPT1, TRAF4, TRIB3, TSPAN17, TSPO, TXN, TXNDC5, UBA2, UBA52, UBE2C, UGDH, UQCRB, UQCRH, UXT, VGF, WARS1, WWTR1, XBP1, XYLT1, YARS1, YBX1, YBX3

Column: 13059_2024_3407_MOESM1_ESM.xlsx-Table_S4b-Supplementary_Table_4b_Human_Tumor_Programs_-_Hub_genes
Genes (18): CASK, CDKN1A, CNP, CSPG4, DUSP6, FAF2, MAP2, MBP, MOG, MYRF, OLIG1, OLIG2, PIK3R2, SNCA, SNCB, SOX10, TYMS, UCHL1

Column: 13059_2024_3407_MOESM1_ESM.xlsx-Table_S4b-Unnamed_1
Genes (27): ALDOC, APOE, APP, AQP4, CALM1, ENO1, FABP7, FN1, GFAP, GJA1, GLUL, HIF1A, HSP90AA1, HSPA1A, LDHB, LRP1, NCAN, NES, NRXN1, PHGDH, PINK1, PTN, PTPRZ1, SLC1A2, SLC1A3, UBC, VEGFA

Column: 13059_2024_3407_MOESM1_ESM.xlsx-Table_S4b-Unnamed_2
Genes (8): CASP3, CD34, DCN, EGFR, MMP9, POSTN, UBB, VIM

Column: 13059_2024_3407_MOESM1_ESM.xlsx-Table_S4b-Unnamed_3
Genes (10): CDK4, CDKN2A, DDIT3, GLI1, GNG11, HSP90B1, MDM2, METTL1, NOTCH3, UBB

Column: 13059_2024_3407_MOESM1_ESM.xlsx-Table_S4b-Unnamed_4
Genes (25): AURKA, AURKB, BIRC5, BUB1, CCNA2, CCNB1, CCNB2, CDC20, CDC45, CHEK1, HSP90AA1, KPNA2, MAD2L1, MCM2, MCM3, MCM4, MYC, NPM1, PCNA, PLK1, RRM2, RUVBL1, TOP2A, TRIP13, TYMS

Column: 13059_2024_3407_MOESM1_ESM.xlsx-Table_S4b-Unnamed_5
Genes (22): ACTB, APOE, AQP4, CD44, CNTN1, FYN, GAP43, GFAP, GRIA2, MAP1B, MBP, NCAM1, NEFL, NRCAM, NTN1, NTRK2, OPCML, PLP1, RHOB, S100B, SOX10, UBB

Column: 13059_2024_3407_MOESM1_ESM.xlsx-Table_S4b-Unnamed_6
Genes (5): COL18A1, MMP2, MYC, PGF, WNT5A

Column: 13059_2024_3407_MOESM1_ESM.xlsx-Table_S4b-Unnamed_8
Genes (34): ACO2, AGT, ANK2, APOE, AQP4, ATP1B2, CCL2, CD44, CNTN1, DLD, EZR, FN1, GFAP, GJA1, GLUL, HIF1A, HMOX1, HSPA9, ICAM1, KCNJ10, LAMP1, LDLR, NCAN, NTRK2, PLEC, RHOB, SLC1A2, SLC1A3, SLC6A1, SOX9, SPARCL1, SREBF1, TJP1, TLR4

Column: 13059_2024_3407_MOESM1_ESM.xlsx-Table_S4b-Unnamed_9
Genes (20): ACTG1, APOE, AQP4, B2M, CLU, EGFR, GAPDH, IFIT1, ISG15, ITGAV, LGALS3, RSAD2, SLC1A2, SLC6A1, SPARC, SQSTM1, STAT1, TIMP1, UBB, VIM

Column: 13059_2024_3407_MOESM1_ESM.xlsx-Table_S4b-Unnamed_10
Genes (25): ACTB, AKT2, ANXA5, APOE, APP, CD44, CLU, COL6A1, FN1, GFAP, JAG1, JUN, LGALS3, LOX, MAP1B, MAPT, NCAM1, NCAN, NES, NOTCH2, RHOC, SDC3, SOX9, UBC, VIM

Column: 13059_2024_3407_MOESM1_ESM.xlsx-Table_S4b-Unnamed_11
Genes (15): AGFG1, CNP, FYN, GNG2, MAG, MBP, MOG, MYRF, PLCB1, PLLP, PLP1, RPL21, SOX10, TCF7L2, UGT8

Column: 13059_2024_3407_MOESM1_ESM.xlsx-Table_S4b-Unnamed_12
Genes (97): ANLN, ASF1B, ASPM, AURKA, AURKB, BIRC5, BUB1, BUB1B, CCNA2, CCNB1, CCNB2, CCT3, CCT4, CCT5, CCT6A, CCT7, CDC20, CDC45, CDC6, CDCA8, CDK1, CENPA, CENPE, CHEK1, DDX39B, EEF2, EFTUD2, ELAVL1, FBL, FEN1, GART, H2AX, H2AZ1, HNRNPA2B1, HNRNPC, HNRNPK, HSP90AA1, HSP90AB1, HSPA8, HSPD1, KIF11, KIF20A, KIF23, KIF2C, KPNA2, MAD2L1, MCM2, MCM3, MCM4, MCM5, MCM6, MCM7, MRPS7, MYC, NCAPG, NDC80, NEDD8, NHP2, NOP56, NPM1, ORC1, PCNA, PLK1, PRC1, PSMA2, PSMA3, PSMD14, RAD51, RAN, RFC3, RFC4, RPL11, RPL4, RPL5, RPL8, RPS27A, RPS4X, RRM1, RRM2, RUVBL1, SMC2, SMC4, SNRPD1, SNRPD2, SNRPD3, SNRPE, SNRPF, SNRPG, SRSF1, SYNCRIP, TCP1, TOP2A, TPX2, TTK, TYMS, UBE2C, XPO1

Column: 13059_2024_3407_MOESM1_ESM.xlsx-Table_S4b-Unnamed_13
Genes (11): CNP, MAG, MBP, MOG, MPZ, MYRF, PLP1, RARA, S100B, SNAI1, SOX10
